Paper: PMC3870971
Source: Rummagene, which extracts columns of genes from supplementary tables. Genes are given as human symbols even where the study used another organism, and not in the table's order.

Column: 1471-2350-14-120.pdf-3-Gene
Genes (11): ABCA1 ABCG5 ABCG8 APOB BUD13 CETP CILP2 DOCK7 LIPG PCIF1 SUGP1
